Paper: PMC1762322
Gene lists read by software from the paper's tables and supplementary files (Rummagene). Names were converted to human gene symbols, whatever the organism studied; row order is not kept.

Column: pone.0000032.s007.xls-Table_S4_Glinsky_cox_univariate-Unnamed_3
Caption: Genes in the cluster are ordered according to decreasing z values (**Table S4**)  List of clones obtained using univariate cox analysis of "stroma up" and "stroma down" genes presented in Table S3, mapped to the prostate cancer data set [13]. The expression level of each gene was correlated with patient survival, resulting in the z value that indicates the strength of the correlation. Only genes having z values>1.96 or <-1.96, (p<0.05), were considered to be statistically significantly associated with patient survival. Positive values of z>1.96 indicate that overexpression of the gene is statistically associated with poor prognosis while negative values of z<-1.96 are statistically indicative of good prognosis. Genes are ordered according to decreasing z values.(0.10 MB XLS)  Click here for additional data file
Genes (248): NDUFV1, SPAST, IER5, BCLAF1, LPCAT1, GPR137B, AMD1, ETS2, SYPL1, PPIC, CTSZ, DDX31, LYZ, DCAF8, PFKM, TKT, KPNA6, NEO1, CDK1, USP3, APOBEC1, PLIN2, PPM1A, CTSB, PYGM, SMC4, NRP1, TTC1, USP46, TOP2A, ACP5, ALDH3B1, PLXNA2, FURIN, SEPTIN8, PTTG1, CEBPG, FCGR2A, BEX1, SKA1, TSC1, PTBP3, EMCN, BMP2K, PDCL3, SERPINF1, LAMA5, MFNG, PEF1, CFDP1, CDT1, GLO1, DSTN, AKAP1, MCL1, SEPTIN11, MAP4K4, ACTR8, SHOC2, CDH5, LGMN, SRSF2, IL13RA1, TOMM70, MGRN1, NES, TIMM44, NDUFS7, LBP, TMX1, PRDX4, MT1F, GLTP, SFPQ, TPD52L1, PYGB, CACNB3, STAB1, MSL3, LILRA5, PAFAH1B2, CTSC, ENPP1, TRIB1, CX3CL1, RBBP7, HSF2BP, CD1B, CXCR4, BIRC5, CNDP2, BGN, GRB14, RHOA, PLAUR, TRAPPC9, NPL, IDH3G, PGAP2, ARRB2, YTHDF2, RHOG, DGCR6L, USP16, FABP4, CSDE1, IDH2, DAB2, CAPN3, GYG1, CDCA3, HMOX1, ENO3, GNAI3, RANGRF, LAPTM4B, TP53BP2, HADH, TMEM63A, ANXA1, TBC1D1, CUL4B, RGS3, VILL, ATP6V1A, MT1X, DLG3, TF, RAB4A, FXYD5, KPNA2, COL3A1, RAB11FIP3, UBAC1, DYNLT1, COQ4, LPL, TMSB10, HSP90B1, YWHAE, PINK1, NDUFA10, FYN, CDC14B, NCSTN, RNF6, SMU1, DBF4, SUCLG1, ABCG1, ALDH3B2, LIMD2, AMOT, CD1E, PDK2, UQCR11, CASP4, CLUH, MT1G, PANK3, MFAP2, PKP2, GSN, POMGNT1, SFRP1, CLTC, MT2A, NAALAD2, ONECUT1, TACC3, VPS33B, MRPL24, LILRB4, TSPAN6, NAA35, PIK3CD, ARPC3, RNF144A, CSDC2, LDHA, ZFTRAF1, CASP5, FAM193A, TMPO, CFH, IGFBP3, GOLM1, NDE1, LASP1, RANBP1, CDK4, COQ8A, ARHGDIA, SFTPD, ARL6IP1, ADM, EZR, MYH9, TAB2, RETREG1, CD1A, COL1A2, CD1C, RALGPS2, GMFB, PSMD2, VMP1, CBFB, SLC2A4, MMP2, TFRC, OAT, TLK2, MMP3, ATP2A2, TAX1BP1, FCGR2B, DHX15, PROS1, ZFAND6, PDLIM7, PANX1, NUSAP1, LAPTM5, C1QB, NDRG2, CD1D, ARMC1, LEPR, SOCS3, PDGFRB, UPP1, APLP2, PES1, CTSD, GNG3, CHAF1A, SCD, DEK, PIK3CA, CCNE1, MTERF4, COL4A1, ATG14, CFL1, CNOT6, LDHB, EZH1

Column: pone.0000032.s007.xls-Table_S4_Glinsky_cox_univariate-Unnamed_4
Genes (197): NUSAP1, MRPL24, PANX1, PINK1, YWHAE, TSC1, GSN, CFL1, MMP3, RBBP7, RNF6, FABP4, SPAST, DHX15, LAPTM4B, EZH1, SMC4, CDH5, COL1A2, VMP1, CD1D, ARHGDIA, PECAM1, DLG3, GPR137B, CCL23, BCLAF1, GNG3, CHAF1A, ALDH3B1, USP3, TRIB1, PAFAH1B2, CNDP2, COQ8A, LDHA, IGFBP3, PIK3CA, IER5, IDH3G, MFAP2, COQ4, CASP4, LDHB, MMP2, CTSB, RHOA, CASP5, SHOC2, MT1F, COL4A1, DCAF8, PROS1, CACNB3, CFH, TFRC, BGN, RNF144A, PANK3, SUCLG1, ENO3, SCD, SERPINF1, HMOX1, ATP6V1A, PLAUR, LPL, FYN, PDGFRB, PEF1, PLIN2, MT1G, NPL, OAT, RALGPS2, AMOT, CTSZ, ARMC1, KPNA6, POMGNT1, CXCR4, USP46, CCNE1, MGRN1, TBC1D1, PPIC, HSF2BP, TOMM70, TSPAN6, ARPC3, TMPO, PTBP3, LGMN, DEK, LPCAT1, LASP1, CUL4B, TMSB4X, DUSP14, HEXA, UQCR11, LAMA5, MT2A, FXYD5, ACP5, GOLM1, FURIN, SFTPD, PIK3CD, EZR, CBFB, NDUFA10, DBF4, SRSF2, DYNLT1, KPNA2, GRB14, LYZ, ANXA1, SLC2A4, PKP2, PNRC2, IDH2, MTERF4, CCL4, NAALAD2, CEBPG, CD1B, CDC14B, FCGR2A, SOCS3, PRDX4, PYGM, ARRB2, ARL6IP1, TAB2, TMX1, CFDP1, PDCL3, CD1A, SYPL1, MARCKS, STAB1, SFRP1, YTHDF2, GNAI3, HADH, PSMD2, ETS2, CLTC, RHOG, DGCR6L, ADM, GLO1, NDUFV1, CX3CL1, TIMM44, LAPTM5, TKT, RANBP1, AKAP1, CDCA3, ALDH3B2, CNOT6, SMU1, ENPP1, PFKM, NCSTN, ONECUT1, DAB2, AMD1, LEPROT, TTC1, CD1E, DSTN, PLXNA2, TMSB10, RAB4A, TACC3, IL13RA1, TF, PYGB, TMEM63A, UBAC1, TAX1BP1, BEX1, NDE1, PTTG1, C1QB, APLP2, LILRB4, USP16, LBP, CD1C, PDK2, CTSD, ATG14

Column: pone.0000032.s010.xls-Table_S7_Leung_cox_univariate-Unnamed_3
Caption: List of clones obtained using univariate cox analysis of "stroma up" genes presented in Table S3, mapped to the gastric cancer data set [20].(0.09 MB XLS)  Click here for additional data file
Genes (162): IER5, APOBEC1, TF, DHX15, LPL, SPOPL, HSF2BP, NPL, PLXNA2, NRP1, HSP90B1, CNDP2, ENPP1, PLAUR, PRKX, EMCN, LPCAT1, RANBP1, DEK, MSL3, CTSD, BGN, FMNL3, MFAP2, COL4A1, HMOX1, MARVELD3, TMSB10, CD1B, BMP2K, TFRC, NAA35, CDK1, PANX1, NDE1, GMFB, SOCS3, RNF144A, SMC4, FURIN, SEPTIN11, DYNLT1, SPAST, SFRP1, DLL4, CTSB, NUSAP1, MMS22L, RHOA, ARHGDIA, PRELID1, MMP3, KCNK6, MYH9, UPP1, CX3CL1, DBF4, TMX1, CLTC, CD1C, CBFB, CERS5, VMP1, LAPTM4B, BIRC5, ALDH3B1, LEPR, CD276, NES, DDX31, GYG1, MT1B, ANXA1, FABP4, ESAM, GLTP, LBP, PDGFRB, CD1A, TNFSF13B, MPEG1, PAN3, RNF181, PPIC, LIMD2, GOLM1, CEBPG, YWHAE, TIRAP, LASP1, YTHDF2, ARPC3, ARL6IP1, PTBP3, PLIN2, CHAF1A, DAB2, PAFAH1B2, USP16, CTSC, LDHA, SLC40A1, LGMN, CTSZ, ETS2, SKA1, CFDP1, PIK3CD, NAALAD2, FCGR2A, BCLAF1, SEPTIN8, ALDH3B2, FAM193A, MMP2, CD1D, LAPTM5, SRSF2, MFNG, ONECUT1, TRIB1, TACC3, IDH2, CNOT6, IGFBP3, CDK4, LRRC8A, PRDX4, ATP6V1A, NCSTN, FCGR2B, ENPP3, PANK3, MAP4K4, MT1X, PROS1, FYN, MT1F, CFH, CASP4, LYZ, GAS2L3, PNRC2, SFPQ, C1QB, MCL1, NUF2, ADM, CDH5, GNG3, TMPO, UBE2T, COL3A1, CDCA3, GPR137B, IL13RA1, LILRB4, BEX1, ACP5, COL1A2, ABCG1, RGS3

Column: pone.0000032.s010.xls-Table_S7_Leung_cox_univariate-Unnamed_4
Caption: List of clones obtained using univariate cox analysis of "stroma up" genes presented in Table S3, mapped to the gastric cancer data set [20].(0.09 MB XLS)  Click here for additional data file
Genes (130): FABP4, CX3CL1, PLAUR, FCGR2A, TMSB4X, LDHA, CNOT6, GPR137B, PRDX4, TMX1, FURIN, HMOX1, CLTC, MT1F, NDE1, YWHAE, TACC3, SMC4, PAFAH1B2, ARHGDIA, MARCKS, ACP5, PECAM1, VMP1, PLIN2, ADM, TNFSF13B, ARL6IP1, KCNK6, LASP1, NPL, IDH2, PTBP3, CEBPG, IL13RA1, PANX1, TFRC, IFI30, FMNL3, KPNA2, COL1A2, BEX1, SLC40A1, ENPP1, GOLM1, TF, RNF144A, PLXNA2, CFH, SPAST, MMP3, LGMN, PANK3, DLL4, CNDP2, LRRC8A, BCLAF1, CBFB, SRSF2, IER5, UBE2T, PROS1, CTSB, CD1B, ARPC3, HEXA, FYN, LBP, ETS2, LPL, MT1B, TIRAP, C1QB, TMPO, YTHDF2, LYZ, CD1A, ALDH3B1, USP16, CTSZ, CD276, MMP2, PIK3CD, NAALAD2, CD1D, ESAM, DEK, PRKX, DAB2, LPCAT1, GAS2L3, ANXA1, PPIC, CTSD, ONECUT1, COL4A1, ATP6V1A, LAPTM5, BGN, TRIB1, CASP4, NUSAP1, PDGFRB, CCL23, NCSTN, CD1C, CFDP1, CCL4L1, SOCS3, DHX15, CDCA3, CHAF1A, CERS5, IGFBP3, DBF4, TMSB10, DYNLT1, LAPTM4B, SFRP1, NUF2, ALDH3B2, LILRB4, RHOA, PNRC2, CDH5, GNG3, RANBP1, LEPROT, MFAP2, HSF2BP

Column: pone.0000032.s011.xls-Table_S8_Zhao_cox_univariate-Unnamed_3
Caption: List of clones obtained using univariate cox analysis of "stroma up" genes presented in Table S3, mapped to the renal cell carcinoma data set [21].(0.09 MB XLS)  Click here for additional data file
Genes (169): SKA1, HSF2BP, SOCS3, LASP1, PANK3, MFNG, LYZ, FMNL3, MT1F, ABCG1, FCGR2B, ARRB2, SPOPL, CDT1, ETS2, CFDP1, NDE1, DAB2, ARHGDIA, PAN3, TMSB10, BGN, GLTP, MPEG1, ARPC3, VILL, TFRC, COL3A1, CD1C, BIRC5, FABP4, SLC40A1, ANXA1, FYN, CBFB, IL13RA1, GMFB, CASP5, ENPP1, LGMN, VPS33B, DBF4, CNDP2, COL1A2, BEX1, GAS2L3, CD1B, MYH9, CTSC, ARL6IP1, ALDH3B2, FAM193A, LIMD2, MARVELD3, PRKX, ACP5, C1QB, SFPQ, TNFSF13B, NCSTN, PAFAH1B2, CDH5, IDH2, ADM, NUSAP1, UPP1, ATP6V1A, MSL3, NES, ESAM, CNOT6, FURIN, CTSZ, RGS3, PIK3CD, GOLM1, CD276, SMC4, PPIC, DDX31, PLXNA2, PRDX4, ONECUT1, LEPR, YWHAE, CLTC, SERPINF1, MMP2, LPL, MMS22L, MT1X, VMP1, COL4A1, MT2A, LBP, RANBP1, NAA35, TACC3, CERS5, PANX1, DEK, CX3CL1, CDCA3, NAALAD2, SFRP1, MT1G, HMOX1, RNF144A, CD1D, GPR137B, MT1B, MCL1, RNF181, DLL4, CASP4, CTSB, CHAF1A, NRP1, SPAST, PLAUR, UBE2T, RHOA, APOBEC1, TMX1, MMP3, IGFBP3, TRIB1, TF, TIRAP, BMP2K, BCLAF1, MFAP2, MAP4K4, ALDH3B1, GYG1, CFH, SRSF2, KCNK6, CD1A, CDK4, SEPTIN11, LILRB4, PROS1, ENPP3, EMCN, CTSD, YTHDF2, NPL, DHX15, HSP90B1, SEPTIN8, LAPTM5, LRRC8A, NUF2, LDHA, FCGR2A, PRELID1, LAPTM4B, PTBP3, IER5, USP16, CDK1, TMPO, PDGFRB, LPCAT1, CEBPG, PLIN2, DYNLT1, GNG3

Column: pone.0000032.s011.xls-Table_S8_Zhao_cox_univariate-Unnamed_4
Caption: List of clones obtained using univariate cox analysis of "stroma up" genes presented in Table S3, mapped to the renal cell carcinoma data set [21].(0.09 MB XLS)  Click here for additional data file
Genes (135): CD276, LBP, MT2A, CDCA3, ONECUT1, CASP4, PDGFRB, ALDH3B2, CD1B, BGN, CTSD, TF, LYZ, HEXA, ARRB2, CNDP2, DEK, NDE1, IER5, ARHGDIA, MMP2, PLIN2, ALDH3B1, LPCAT1, PNRC2, KCNK6, SOCS3, ESAM, TNFSF13B, ATP6V1A, YTHDF2, SERPINF1, TMSB4X, NAALAD2, LGMN, VMP1, CLTC, GPR137B, CCL23, PANK3, ANXA1, IL13RA1, UBE2T, MMP3, TMSB10, ADM, SFRP1, ARPC3, LAPTM5, CTSB, PLXNA2, CCL4L1, USP16, CNOT6, IGFBP3, BCLAF1, FMNL3, LEPROT, DBF4, TIRAP, GAS2L3, CX3CL1, PPIC, CHAF1A, COL1A2, CERS5, PRKX, PLAUR, BEX1, C1QB, MT1B, FABP4, LAPTM4B, CD1A, CASP5, MT1F, CFH, CD1D, CTSZ, PECAM1, DAB2, SRSF2, LILRB4, FURIN, ACP5, TACC3, RNF144A, PROS1, MARCKS, HMOX1, LRRC8A, CD1C, DYNLT1, FCGR2A, LDHA, PIK3CD, MFAP2, CDH5, RHOA, NUF2, SLC40A1, TRIB1, NUSAP1, NCSTN, GNG3, MT1G, SMC4, COL4A1, CEBPG, YWHAE, IFI30, ETS2, TMX1, LPL, PRDX4, KPNA2, ARL6IP1, CFDP1, TFRC, ENPP1, SPAST, RANBP1, PANX1, GOLM1, NPL, DHX15, LASP1, CBFB, HSF2BP, PAFAH1B2, FYN, PTBP3, TMPO, IDH2, DLL4

Column: pone.0000032.s006.xls-Table_S3_correspondence_list-Unnamed_3
Caption: genes and those that were downregulated (labeled “stroma down” genes) in the invasive-cancer stroma (**Table S3**)  (0.10 MB XLS)  Click here for additional data file
Genes (297): CAPN3, MMP2, ACP5, EZR, CFH, CDT1, GLTP, JAZF1, MFNG, CX3CL1, PPIC, NPL, SLC2A4, BCLAF1, AKAP1, GSN, NDUFA10, CSDC2, MPEG1, KLHL8, COQ4, ARHGDIA, CBFB, LAMA5, ARL6IP1, CD276, POMGNT1, RHOG, SRSF2, MT1B, PTTG1, GPAM, NDRG2, TRAPPC9, FABP4, TPD52L1, TRIB1, SFRP1, COL1A2, GNAI3, ONECUT1, ANXA1, DLL4, ARPC3, TKT, CLUH, ATP2A2, PRKX, PYGM, COL3A1, LILRB4, KCNK6, USP46, USP16, UQCR11, GLO1, STAB1, MARVELD1, GPR137B, IDH2, TMEM63A, ARRB2, SPAST, CDCA3, SFTPD, UBAC1, SEPTIN11, PLXNA2, GAS2L3, TMPO, NDE1, PTBP3, CASP4, FURIN, GYG1, FCGR2B, PIK3CD, TBC1D1, PINK1, EEF2K, MOB1B, DDX31, ENO3, EMCN, PSMD2, TSC1, SFPQ, MT1G, PES1, LILRA5, MRPL30, LYZ, CFDP1, CD1B, ENPP1, SERPINF1, NEO1, DYNLT1, FMNL3, MGRN1, MAP4K4, DSTN, PIK3CA, CAMK2D, SMC4, FAM193A, DAB2, USP3, CTSB, PGAP2, CNDP2, MIGA2, AMOT, BIRC5, TP53BP2, CD1D, LASP1, VMP1, ADM, DLG3, LRRC8A, PLIN2, RNF6, SMU1, IL13RA1, NICN1, VPS33B, TTC1, PAN3, C1QB, RALGPS2, CDH5, ENPP3, MTERF4, IGFBP3, ZNF385C, APOBEC1, DGCR6, SOCS3, MARVELD3, PANX1, PAFAH1B2, MT2A, TAF3, CERS5, CD1C, UBE2T, NRP1, RAB11FIP3, HSP90B1, ATP6V1A, BEX1, LPL, TNFSF13B, NAALAD2, SPATA13, ATG14, OAT, MCL1, MYH9, PLAUR, RANBP1, NDUFS7, SEPTIN8, PDLIM7, ARMC1, STYX, APLP2, NUSAP1, ZFTRAF1, MMS22L, GMFB, NES, PFKM, RANGRF, YWHAE, SLC40A1, SYPL1, ABCG1, MMP3, EZH1, CSDE1, GOLM1, BGN, RBBP7, RAB4A, GNG3, TF, CCDC136, MTFR1L, EXOC6B, MT1F, SUCLG1, CKB, PRELID1, COL4A1, CCNE1, CLTC, SKA1, RGS3, TACC3, TFRC, COQ8A, CTSC, TAX1BP1, LPCAT1, HMOX1, CDC14B, CNOT6, CTSD, LDHB, RNF144A, CFL1, PKP2, ALDH3B2, TIMM44, MRPL24, TOMM70, CASP5, LIMD2, LDHA, RETREG1, UPP1, CHAF1A, CDK4, BMP2K, PANK3, LEPR, HSF2BP, DGCR6L, SPOPL, ACTR8, ALDH3B1, IDH3G, KPNA6, PPM1A, CDK1, SHOC2, CXCR4, TIRAP, PWWP3B, CYP2S1, PYGB, TOP2A, LAPTM4B, ABHD14B, CEBPG, LBP, DHX15, CTSZ, NUF2, DBF4, YTHDF2, IER5, TMSB10, AMD1, ANAPC16, ESAM, PDCL3, LGMN, KPNA2, SCD, PDK2, FYN, TLK2, GRB14, ETS2, PEF1, DEK, FXYD5, MSL3, HADH, FCGR2A, FERMT3, CLEC4D, MT1X, PRDX4, RNF181, TMX1, NDUFV1, NAA35, PDGFRB, LAPTM5, PROS1, CACNB3, NCSTN, TAB2, TSPAN6, VILL, DCAF8, MFAP2, CUL4B, ZFAND6, PNRC2, CD1A, CD1E, RHOA

Column: pone.0000032.s006.xls-Table_S3_correspondence_list-Unnamed_4
Caption: genes and those that were downregulated (labeled “stroma down” genes) in the invasive-cancer stroma (**Table S3**)  (0.10 MB XLS)  Click here for additional data file
Genes (230): AMD1, NICN1, FMNL3, FCGR2A, TMEM63A, UQCR11, BEX1, LDHA, RNF144A, SLC40A1, UBAC1, PROS1, CCNE1, YTHDF2, DUSP14, GOLM1, TAF3, ALDH3B1, CLTC, RNF6, PRKX, ESAM, CTSD, SMC4, MFAP2, TACC3, IDH2, HADH, CEBPG, ATG14, TNFSF13B, PYGB, COL4A1, PDK2, TMX1, FURIN, FABP4, TSC1, CAMK2D, PDGFRB, ALDH3B2, KCNK6, AMOT, NDUFV1, PLAUR, CTSZ, TTC1, GAS2L3, FXYD5, ANXA1, CXCR4, COQ4, TMSB4X, TAX1BP1, ARPC3, FYN, TMPO, USP46, KPNA2, CDH5, DLL4, LEPROT, LPCAT1, CCL23, LRRC8A, PLXNA2, TBC1D1, CFH, LPL, CFDP1, MOB1B, DEK, RANBP1, TKT, NDE1, ADM, MT1F, TOMM70, MT1G, MMP3, SPAST, CKB, CD1E, LGMN, UBE2T, CERS5, RBBP7, NCSTN, CNDP2, USP3, CBFB, CDCA3, DLG3, EZR, COL1A2, DYNLT1, SOCS3, CD1D, STYX, HMOX1, LAPTM4B, DSTN, ARHGDIA, PNRC2, CASP4, LDHB, SERPINF1, PAFAH1B2, PYGM, PDCL3, PTTG1, COQ8A, BCLAF1, ATP6V1A, OAT, CASP5, KPNA6, LBP, TIRAP, PANK3, PANX1, ARL6IP1, APLP2, CNOT6, SMU1, MT2A, MTERF4, ACP5, PFKM, IFI30, CD1C, LASP1, PPIC, LILRB4, TRIB1, TF, PTBP3, CCL4, SFRP1, SUCLG1, CD1A, SRSF2, MRPL30, CD1B, MTFR1L, CUL4B, PEF1, NUSAP1, YWHAE, PKP2, DBF4, NUF2, MMP2, PIK3CD, VMP1, MT1B, GRB14, PRDX4, RHOA, IL13RA1, EZH1, NAALAD2, CDC14B, ETS2, LYZ, TFRC, USP16, TSPAN6, GPR137B, CCL4L1, TAB2, DGCR6L, SYPL1, TIMM44, SHOC2, CLEC4D, GSN, RHOG, NDUFA10, CFL1, CX3CL1, EEF2K, RALGPS2, LAPTM5, ARMC1, MGRN1, DAB2, IGFBP3, CTSB, GNAI3, MARCKS, KLHL8, PIK3CA, HSF2BP, CDC14C, SLC2A4, ONECUT1, DGCR6, CHAF1A, HEXA, C1QB, DCAF8, ARRB2, PSMD2, TMSB10, IDH3G, RAB4A, GNG3, PECAM1, DHX15, CACNB3, PWWP3B, AKAP1, EXOC6B, SFTPD, GLO1, STAB1, NPL, ENPP1, ENO3, CD276, BGN, POMGNT1, MRPL24, PINK1, LAMA5, PLIN2, SCD, MARVELD1, IER5

Column: pone.0000032.s008.xls-Table_S5_van_de_vijver_cox_univ-Unnamed_3
Caption: patients (columns) obtained using “stroma up” genes (rows) ordered according to decreasing z values (**Table S5**)  List of clones obtained using univariate cox analysis of "stroma up" and "stroma down" genes presented in Table S3, mapped to the breast cancer data set [14].(0.08 MB XLS)  Click here for additional data file
Genes (249): DYNLT1, RAB11FIP3, CYP2S1, MRPL30, CAPN3, TSC1, PLXNA2, DLL4, ONECUT1, PKP2, KLHL8, RHOA, PDGFRB, PTTG1, DSTN, TTC1, TOMM70, GOLM1, BMP2K, RANBP1, NDUFA10, GMFB, ADM, COQ8A, APLP2, ACP5, SOCS3, ATG14, TAX1BP1, PYGB, LASP1, SUCLG1, LEPR, PLIN2, MGRN1, KCNK6, ALDH3B1, POMGNT1, LBP, TKT, TBC1D1, NDE1, RANGRF, ARPC3, LPL, NCSTN, IGFBP3, EZR, AMD1, BIRC5, YWHAE, RBBP7, CFH, PFKM, STAB1, NUSAP1, RAB4A, CD1B, YTHDF2, TAB2, LDHB, CAMK2D, VPS33B, IDH3G, USP16, FXYD5, MAP4K4, PIK3CD, MT1G, SMU1, CLUH, MFNG, ALDH3B2, BGN, DCAF8, CUL4B, PLAUR, EXOC6B, CNOT6, COQ4, LGMN, SPAST, CASP5, UBE2T, PIK3CA, KPNA6, CTSD, SFPQ, FMNL3, SEPTIN8, HSF2BP, RNF6, NDRG2, CDH5, PYGM, GNG3, OAT, PANX1, CDC14B, LAMA5, IER5, UPP1, PPM1A, BEX1, PES1, HSP90B1, TSPAN6, DLG3, TMPO, MSL3, CSDC2, CASP4, HMOX1, PDK2, SLC2A4, RNF144A, CBFB, RETREG1, TRIB1, CFL1, COL1A2, GSN, ATP6V1A, EZH1, SEPTIN11, DEK, USP3, CNDP2, DGCR6, MT1F, GLO1, TF, AKAP1, NRP1, CDK1, MFAP2, LAPTM5, TP53BP2, FYN, SLC40A1, SYPL1, GLTP, PTBP3, MCL1, CHAF1A, CD1D, ENO3, CCDC136, LILRB4, C1QB, GPR137B, PDLIM7, TMEM63A, MMP3, LRRC8A, LAPTM4B, PGAP2, RALGPS2, TIMM44, CD1C, PROS1, RGS3, MT2A, GYG1, KPNA2, TLK2, CCNE1, CDK4, TPD52L1, TMX1, CACNB3, FAM193A, MMP2, SRSF2, RNF181, SERPINF1, FCGR2A, NEO1, DBF4, SFRP1, ARHGDIA, CTSZ, NDUFV1, LDHA, UBAC1, VILL, FABP4, PRKX, GNAI3, UQCR11, CD1A, PEF1, CTSC, BCLAF1, CKB, MTFR1L, CSDE1, CTSB, VMP1, IL13RA1, HADH, PAFAH1B2, ARL6IP1, MT1X, ANXA1, CLTC, SFTPD, PRDX4, CXCR4, SCD, SMC4, ATP2A2, NAALAD2, CEBPG, PSMD2, TMSB10, TACC3, DAB2, ZFAND6, GRB14, LYZ, DHX15, CX3CL1, RHOG, EEF2K, CDT1, ARRB2, TNFSF13B, IDH2, ENPP1, COL3A1, PRELID1, ENPP3, APOBEC1, CFDP1, PNRC2, EMCN, ETS2, TFRC, COL4A1, SHOC2, TAF3, PPIC, ABCG1, MYH9, ARMC1, FURIN, AMOT, FCGR2B

Column: pone.0000032.s008.xls-Table_S5_van_de_vijver_cox_univ-Unnamed_4
Genes (204): PANX1, ANXA1, PTBP3, CDC14B, ONECUT1, NUSAP1, SLC2A4, RANBP1, CASP5, TMSB4X, PPIC, C1QB, PDK2, PLXNA2, PRDX4, IDH2, COL1A2, UBE2T, RALGPS2, FMNL3, TMPO, HADH, MFAP2, PTTG1, CACNB3, RBBP7, YWHAE, CNDP2, ADM, IGFBP3, UQCR11, GLO1, TRIB1, CTSZ, ARPC3, IL13RA1, CFL1, OAT, EZH1, PECAM1, KPNA2, SPAST, TACC3, SMC4, STAB1, LBP, SMU1, HMOX1, CAMK2D, FXYD5, NDE1, RHOA, TF, ETS2, TMX1, MARCKS, EXOC6B, NCSTN, AKAP1, BGN, TAF3, ARHGDIA, MRPL30, PYGB, CFH, CFDP1, DGCR6, LAMA5, PIK3CD, COQ8A, SYPL1, IER5, MGRN1, TBC1D1, SERPINF1, LRRC8A, VMP1, MT2A, LEPROT, PFKM, CXCR4, BCLAF1, ARMC1, SFRP1, CBFB, PEF1, PIK3CA, PSMD2, HSF2BP, HEXA, LAPTM4B, CNOT6, LYZ, ATP6V1A, CTSD, RNF6, SCD, CD1C, DEK, COQ4, TOMM70, EEF2K, SOCS3, ACP5, SHOC2, LGMN, YTHDF2, CCL23, ARL6IP1, COL4A1, DBF4, RNF144A, FYN, GNAI3, UBAC1, MMP2, FURIN, LPL, PDGFRB, POMGNT1, DUSP14, DLL4, CHAF1A, CUL4B, SUCLG1, LILRB4, ALDH3B1, RHOG, TMSB10, ENO3, CTSB, GNG3, KPNA6, LDHB, DLG3, SFTPD, CD1A, CD1B, IFI30, SRSF2, USP16, SLC40A1, CCL4, PNRC2, MT1G, GPR137B, FABP4, DSTN, MT1F, LASP1, TKT, NDUFV1, RAB4A, PLIN2, CEBPG, TSPAN6, AMOT, CASP4, NDUFA10, KCNK6, USP3, TFRC, PROS1, TMEM63A, ATG14, TSC1, PAFAH1B2, TIMM44, MTFR1L, PLAUR, APLP2, ARRB2, IDH3G, CD1D, DCAF8, CCNE1, TNFSF13B, PRKX, LDHA, BEX1, CX3CL1, ENPP1, GSN, DYNLT1, PYGM, CDH5, CLTC, PKP2, AMD1, NAALAD2, MMP3, EZR, FCGR2A, KLHL8, GOLM1, GRB14, TTC1, ALDH3B2, TAB2, CKB, DAB2, TAX1BP1, DHX15, LAPTM5

Column: pone.0000032.s012.xls-Table_S9_cross-study_comparison-Table_S9_Common_genes_between_our_study_stroma_up_genes_and_DTF_genes_West_et_al_2005
Caption: our set of “stroma up” genes and the “DTF genes” revealed 15 common transcripts (**Table S9**)  List of common genes obtained by cross-study comparisons between our study ("stroma up" genes) and: "DTF genes" [27], the "wound-response signature" [28], and the "fibroblasts/myofibroblasts lists" [30].(0.02 MB XLS)  Click here for additional data file
Genes (30): MMP2, CD276, DAB2, LAPTM5, SKA1, MYH9, ANXA1, TMSB10, BIRC5, TACC3, CTSC, COL3A1, MT2A, RNF144A, SEPTIN11, HSP90B1, VMP1, BGN, DYNLT1, COL1A2, SMC4, SLC40A1, PLIN2, GOLM1, SOCS3, PRDX4, MFAP2, PLXNA2, DBF4, SERPINF1

Column: pone.0000032.s012.xls-Table_S9_cross-study_comparison-Unnamed_1
Genes (30): VMP1, COL3A1, TACC3, CTSC, RNF144A, SLC40A1, LAPTM5, GOLM1, MFAP2, ANXA1, DAB2, CCL4, SEPTIN11, DBF4, SMC4, MMP2, CD276, MT2A, COL1A2, BIRC5, PRDX4, SOCS3, PLIN2, PLXNA2, MYH9, DYNLT1, MARCKS, TMSB10, BGN, SERPINF1

Column: pone.0000032.s009.xls-Table_S6_Beer_cox_univariate-Unnamed_3
Caption: List of clones obtained using univariate cox analysis of "stroma up" genes presented in Table S3, mapped to the lung cancer data set [19].(0.05 MB XLS)  Click here for additional data file
Genes (100): CCNE1, CFDP1, FABP4, IDH2, GMFB, LEPR, SRSF2, CHAF1A, CDK4, TMPO, DEK, TRIB1, COL4A1, CDK1, CD1B, FAM193A, STAB1, SERPINF1, COL1A2, CLTC, PRKX, CASP4, DYNLT1, MT1F, PLIN2, IL13RA1, MMP2, C1QB, MMP3, ARL6IP1, ALDH3B2, SFPQ, CFH, LDHA, LYZ, CD1E, YWHAE, TF, MCL1, MT1X, CDH5, CD1C, PDGFRB, ONECUT1, PPIC, CD1A, MFAP2, ANXA1, MT1B, PLAUR, LGMN, BGN, TMSB10, DAB2, ALDH3B1, FCGR2A, ACP5, ENPP1, MT1G, PAFAH1B2, LASP1, RHOA, HMOX1, CD1D, CASP5, TOP2A, ADM, ATP6V1A, NCSTN, CEBPG, COL3A1, HSP90B1, ABCG1, UPP1, ARHGDIA, CTSD, RGS3, ETS2, LAPTM5, KPNA2, CBFB, SEPTIN8, FURIN, MT2A, MYH9, PIK3CD, CTSC, TFRC, LPL, BCLAF1, LILRB4, PROS1, RNF144A, FYN, CX3CL1, IGFBP3, RANBP1, APOBEC1, PRDX4, CFL1

Column: pone.0000032.s009.xls-Table_S6_Beer_cox_univariate-Unnamed_4
Caption: List of clones obtained using univariate cox analysis of "stroma up" genes presented in Table S3, mapped to the lung cancer data set [19].(0.05 MB XLS)  Click here for additional data file
Genes (89): CHAF1A, PRKX, MT1G, SRSF2, ANXA1, DAB2, RANBP1, ACP5, STAB1, CASP5, TRIB1, FYN, TMPO, HMOX1, CBFB, ARL6IP1, NCSTN, CD1B, CFH, CEBPG, IGFBP3, RNF144A, CCL4, MT1F, MT2A, COL4A1, PLIN2, COL1A2, PLAUR, CTSD, CD1A, ALDH3B1, CFL1, ARHGDIA, IFI30, LASP1, MT1B, HEXA, ENPP1, TMSB10, BGN, PIK3CD, PRDX4, CD1E, TFRC, FURIN, PECAM1, SERPINF1, CASP4, PAFAH1B2, CX3CL1, YWHAE, DEK, CFDP1, ONECUT1, MMP3, MFAP2, MARCKS, CDH5, LGMN, RHOA, C1QB, LPL, CD1D, ADM, LEPROT, PPIC, LYZ, CCNE1, IDH2, DYNLT1, FABP4, PROS1, TF, ALDH3B2, CCL23, CLTC, KPNA2, LAPTM5, MMP2, BCLAF1, PDGFRB, ATP6V1A, IL13RA1, LILRB4, LDHA, CD1C, FCGR2A, ETS2
